Paper: PMC13768157
Gene lists read by software from the paper's tables and supplementary files (Rummagene). Names were converted to human gene symbols, whatever the organism studied; row order is not kept.

Column: 41591_2026_4673_MOESM2_ESM.xlsx-Supplementary_Table_4-Unnamed_2
Genes (1288): FAM110D, OR2G6, CHAF1A, KRTAP4-6, SLCO1B3, TNFAIP3, IFI30, OR52E8, TCF7, RASA1, DNAJB8, CD276, MCM6, PSMB9, PTHLH, IQCF6, SHC4, IMP4, RTBDN, LPAR1, BOLA2, PIP, PLPP3, ACTRT2, CTRC, LIG1, OR5B2, C1R, ELANE, TOP1, CCNT1, LY75, BCL6B, C2, SYT12, B2M, HORMAD1, GFRA3, PRM1, RAD51AP1, SOX18, CASP5, GARIN1B, PFKFB3, DENND5A, FAM162B, PVR, TPRX1, ZP2, AMY1B, ADGRE1, CCNB2, C7orf57, PPEF2, CXCL1, TAS2R3, OR1D2, SFTPB, CCDC70, FABP7, RLN3, GNB4, ACHE, IL27, PSEN1, SUN5, RAF1, HLA-B, PTH1R, CORT, TPD52L3, AKAIN1, PLK1, MYC, HJV, CEP72, SPATA16, TIMELESS, IL17RA, AQP6, BAAT, NOP56, OR5B12, PRC1, NMRK2, MANSC4, OOSP2, SSRP1, PRR23B, CYP2C18, MCM4, ACOT12, RANBP1, TNFAIP8, CXCR6, KRTAP5-11, REG1A, FEZF2, PSME1, TNFSF4, COX7B2, VSIR, SCGB1C1, PRSS36, IL18RAP, OR2A2, PRDX4, CD79A, CSF1, PES1, OR5M8, MAS1L, TMEM221, GJA10, CARD18, OR13J1, KRTAP3-2, DMRTA2, DKC1, IGFL3, CYBB, OR10T2, KISS1R, NET1, C8B, OR2A25, IFNA8, PCDH7, PABPC1, TRIM21, JAM2, HAVCR1, CRH, IL6, CEP131, CD1D, TBPL2, RNASE10, DPPA4, CCDC179, OR6A2, TRIP13, GAB4, PTPRE, ANGPTL3, CTHRC1, TMCO5A, DPT, OR12D3, TF, ITGAX, IL6ST, KHDC1L, TUFM, ALMS1, CXCL9, TPX2, SLC16A6, RFX6, DUSP5, CUL3, GPR183, CSF2, CPQ, HNRNPU, EGR3, MSH4, KIF20B, ATOH7, CCL22, EWSR1, KCNK2, FAM170B, SHD, OR1L1, HTR5A, LMNTD1, ESM1, SMC4, G6PC1, FURIN, DKK4, HLA-DRA, PRRX1, DEPDC1, CD55, SNTG1, IRF9, AIMP2, KRTDAP, CDKN1C, SPP1, CFLAR, KRTAP26-1, MAP3K8, GINS2, POU4F1, CLEC2L, KRTAP4-16, HMGB4, CDH16, LGALS9, BMP2, TGM2, TLL2, AKR1D1, TLR1, SULT2A1, HLA-A, CASP14, SLC12A3, HNRNPA2B1, OR10H5, MRPL9, GZMK, SMOC1, FCN1, B4GALNT2, ITPKA, BTG2, FGF20, FOXL1, IRF4, KRTAP3-1, KRT81, PRDM14, KRTAP10-11, EBI3, DHX15, TNFSF9, CNIH2, BMP5, SULT6B1, CD3E, TMEM233, WEE1, CLIP2, OR2AK2, KRTAP10-9, TMIGD1, REG3G, SAT1, ASB17, SOD2, IRS2, PGPEP1L, CENPE, RNF133, LYN, FCGR2B, SDR16C5, NPVF, CTCF, CXCL11, CD8A, APOBEC4, MLNR, TTR, SERPINA1, EBF3, ADH7, PDHA2, OR52H1, IL36G, APEX1, PAEP, SSTR3, OR2T5, OR4F15, PDX1, CCR8, OR52E5, SYT11, NACA2, PRDM7, DEFB103A, CLEC3A, OR52L1, CCDC39, IL1R1, FBL, FCGR1A, PRR9, OTOL1, NCF4, POLE4, MRTO4, NAT8, ARID1B, FOXF1, OR2M2, CMKLR1, UGT1A5, A3GALT2, KRT35, ODF4, TOP2A, EIF4E3, ITGA8, NOP2, NPY2R, LIPK, KRTAP10-8, INCENP, ICAM1, XAF1, CPAP, OR9Q1, UMOD, DAND5, MGAT4D, CXCL2, OR5A1, WNT1, OR10H3, KCNA3, SULT1E1, CLEC12A, TMEM174, CD3G, SCN1B, F10, CNTROB, KYNU, TRAF1, OR6C75, ALX4, GSPT1, SLC1A6, ERAP2, TNIP1, SMYD1, SIRPB2, REM1, CCL3, PDCD1LG2, NR4A1, UBE2D1, ANLN, ITGB2, PSMD7, OR6K3, OSM, TNFRSF18, ART1, NOC4L, SRM, SMR3B, NFKBIA, TOR1B, PA2G4, AKR1B15, PSME2, C10orf62, CD2, CCL19, UBE2T, SLC27A6, RNF31, NDP, CST6, CTSS, LDLR, SPINK2, E2F8, HLA-DMB, PI16, OR2B6, LITAF, CCL26, TNIP2, CCDC172, CYP1A2, IL2RA, IL10RB, GPR65, C2orf66, CACNG3, MND1, SLC36A3, LRRC38, S100A3, DDX60, POTEB, CASP10, PAX3, BIRC2, MATN4, CASP8AP2, MBD3L3, KRTAP4-1, SMC2, OR10A2, RNASEH2A, TSACC, OR10A5, TEKT3, TMEM229A, PDCD1, KPNA2, PSKH2, HTR7, OR10A7, IL2RB, RAD50, C4orf17, FLT3LG, GABARAPL1, FCER1G, RUVBL2, CFAP161, MMP9, CGB7, HIRA, TAAR6, RACGAP1, H3C1, CASP4, OR5T1, PRKCB, APOC1, PATE2, KRT33B, MEIS2, NXNL1, MMP3, HS3ST6, VIT, CIAO2A, BANF2, KLK5, MEIOB, FAM25C, KRT1, CNGB1, PNN, COL11A1, SLC22A6, COX4I2, IRF7, TAGAP, OR4K2, OR2T3, IER2, OR2A42, ISLR, OR5H1, CDK1, GNAI3, KIF23, SRPK1, BRCA2, TAS2R42, CCNL1, TBC1D3E, ALB, C3, CST2, SERPINB7, IER5, SH2B3, ODF1, CCR6, INHBA, DLGAP5, TTK, ARHGAP10, EDIL3, SRGN, SERF1A, POTED, CDKN1A, SPP2, CDH8, PRMT8, OR5K4, MAFF, GZMM, SFTA2, IL4, OPRPN, CDKN2C, UTF1, PTTG2, GFPT2, SEMA4D, RAB3GAP1, PAICS, CD8B, KRT20, ILF3, IGSF23, TRIM61, OR8H3, CD207, KRTAP2-3, PATE1, IFNG, LIPN, LAS1L, ULBP2, SERBP1, KRTAP10-1, MROH9, PRAMEF14, GZMH, FSD2, OR5M3, IL15RA, AURKB, IRGM, MKI67, SGK1, ADAM7, CDC20, MYBBP1A, HLA-DMA, S100A7A, ADM, CDC42SE2, ART4, LAIR1, BTG1, PTH2R, NLRC5, TAP1, CD7, MFAP2, TYK2, TNFSF18, LCK, POU2F3, STIL, CTSB, CCL17, HSPE1, TNP2, C6orf15, POTEC, KRT75, KLRB1, PRSS1, TPSD1, BATF, KRTAP5-3, GKN1, IL21, GINS4, CD83, UGT1A9, KLF2, S100A12, CD86, SLC6A13, LHX2, KNTC1, SLC22A12, CDH17, CBX1, CDCA3, SFPQ, DDX39A, CDK12, SKOR2, HNRNPR, TMEM52B, CEACAM18, LCP2, IFNGR1, KIF15, CYP8B1, EXOSC5, A2M, SLC25A47, LATS2, NKX2-5, USP17L15, LAMP3, C18orf63, CASQ2, SPRR2G, GOLGA6L6, CCR3, CENPK, C3orf22, STAT3, ARHGEF7, NOVA2, SLC22A8, PRPF31, SLC25A28, SCG5, OR5B21, IDO1, MPHOSPH10, CTSD, CCND1, OR11H12, KIF3C, G0S2, PLA2G7, CXCL13, LCN15, GOLGA6B, CDRT15L2, TSLP, EXO1, PMP2, IRF1, SLC9C1, CAPN11, AHR, CNBD1, MAP4K1, MOV10, EIF3J, EN1, STEAP1B, EZH2, KRTAP5-10, BIRC3, DUSP1, SCARF1, NKX2-6, EIF1AX, RPL6, RNF213, CCNE1, OR4A16, SOCS1, CISH, CD48, OR9G4, PIWIL1, GSTO1, SEL1L2, LCN6, CHST2, NT5E, PSORS1C2, MC2R, CHRNB3, LKAAEAR1, PFN1, JUN, NHP2, DIAPH3, ASPN, ANXA10, ZNF716, DDI1, GRXCR2, MYBL2, CSK, AQP9, TAS2R7, OR13C9, ULBP1, OAS1, SLC34A1, APOA2, KCNJ2, RAD23B, OR6N2, CNTFR, IL18BP, PTGS2, TAS2R60, NR4A3, UNG, FXYD4, LGALS7B, SMCO2, TECRL, SPMIP7, CD47, CD28, ZPBP2, BEST1, DUSP2, C14orf180, ELF1, HLA-DOA, IL13RA1, TUBB, ODAPH, BCL2A1, TLX3, SHE, GNG3, ZAP70, TARDBP, OR4S1, MS4A18, XPOT, NEK2, C21orf140, TANK, NUF2, TMEM212, SPDYE5, PTEN, LIF, CCDC83, SLC2A3, RAD1, VEGFA, CIITA, RAD54L, NCOA7, KIF4A, IL1R2, STAT4, SMC1B, TRIM60, C4BPB, CNTNAP4, DIO3, LYSMD2, CSE1L, TRPA1, MTOR, OR4N5, STAU1, C1S, RAN, PGA3, NOLC1, CCR7, BRCA1, NFIL3, PDPN, TUBGCP5, TAS2R43, CTNNA2, SNRPD2, SPHK1, CCL2, H2BC1, TK1, IL18R1, SQLE, TNFRSF1B, HOOK3, LGALS9C, BCL2L13, STRC, CCL20, GRB2, PLAC8L1, RIMS4, CENPF, CYP2E1, IDI2, OR2G3, SPATA3, LTBR, PER1, CD38, GRM5, RCAN1, FOXH1, CD40LG, RTP4, OR13A1, ORC6, ID2, IGFL2, PTPN6, CCR4, GUCA2A, IRF2, FN1, IBSP, CD84, GGTLC3, TAAR1, PIWIL3, GBP4, CD82, C1QBP, OR2T35, NDC80, DYNLT5, H1-6, UPK1A, TROAP, HTR4, NFKBIZ, OR4K1, LILRA5, OR2T34, ANKRD30BL, PPP3R2, GGTLC1, CH25H, IL16, PROKR2, CEACAM4, DYRK3, LHX5, ANXA4, NASP, C5orf46, KCNK15, INS-IGF2, CFB, SLC13A5, CCR10, WNT16, SCARA5, BPGM, TIMP2, IL27RA, SPATA31D4, SLC27A5, CD300LB, ITGAL, LAG3, OR2J3, HLA-E, DTYMK, GADD45A, IFITM1, RHD, CTTN, CR1, ETS1, SPSB1, GLIPR2, CD68, NKG7, ATRX, TMEM140, TFAP2D, CTLA4, LPAR6, CCNF, AFM, PRCD, HTN1, EPSTI1, IFIT2, HLA-DRB1, TIMP1, MXD1, IL7R, ADAD1, TNFRSF9, TRIM67, SF3B1, IL22RA2, MMP13, CXCL3, TRIM51, ZPBP, CKS2, SLC22A13, NLRP3, TCF19, OMD, ALG1L2, OVCH1, ADIPOQ, STAT6, CD274, OR10G4, MOXD1, BUB1B, ALPP, IPO4, KIF11, CD69, RNF148, DCDC2C, GOLGA8J, CDCA8, HAVCR2, SMAD3, PRMT3, HDAC9, CBLN1, TNFSF11, NUCLEOLIN, ODF2, HDDC2, SPC24, DCT, PSMC4, OR4F17, IFNGR2, PTAFR, ASAH2, E2F1, CXCR3, NUP153, NR1I3, CDKN3, ORM1, CASP8, SIGLECL1, CXCL6, TMEM100, OR5AS1, SMC1A, HMGA2, AXL, RGS20, OR14A16, CD4, H1-8, SSB, ENO3, RBAK-RBAKDN, OR3A3, OR52K2, IFNA1, F5, P2RY12, CLEC17A, GPA33, HSPD1, OR9G1, STH, CXCL10, AKR1C4, GBP6, TRIO, IL2RG, APOA4, YTHDC1, CAMK2A, ANP32E, IL12RB1, ABCE1, WIF1, CD74, DEFB4A, CPN2, IL12A, PUS1, RAD21L1, PBRM1, LYAR, PCNT, OR6K2, FRZB, KLF6, MYMK, OR5L2, NGB, OR2D2, CASP7, FNDC8, WDR43, IKZF4, CD247, KCNE1, OMP, GNGT2, TNNI3, DRAM1, OR1J2, SNRPG, CCND3, TTC36, LYG2, EPB41, RSPO4, ISG20, NKX2-8, GHSR, AREG, C1QTNF2, STAB1, CATSPERD, MDM2, CCL11, SLC35G3, SLC31A1, CTPS1, CCDC184, OR10K1, APOL6, OR52A5, BPIFA1, PRPS1L1, IFNA21, TNF, OR2V2, JCHAIN, PTGES3, KIF2C, FDCSP, RIIAD1, LTF, GAP43, NPBWR1, IL4R, CDCP1, OR4K5, PLG, CCDC190, FOXD4L5, SP110, SUN3, CCL5, PLAUR, GOLGA6D, BPIFA3, JAK1, CXCL8, CD14, CCL13, IMPDH2, MUC1, SLC6A18, IL22, HMMR, RAET1L, TFF2, SERPINB8, HNRNPD, OTOA, DHX58, SLC22A2, LCE2B, SPRR2B, GRIK1, KRT40, TBC1D3H, VHLL, JAK2, GATA3, ATXN7L1, GTSF1, UBE2C, DEK, NUSAP1, IGF2, RFC4, SIT1, CYS1, CD226, SERPINA6, CCT4, SLAMF7, GPR148, WASF1, SETD2, OR6C2, GNG2, TRIM25, TXNIP, KRT14, IL23R, WRN, ESPL1, TOMM20L, AMHR2, S100A9, SET, CROCC2, ZBP1, PSMB10, CDK4, CDHR4, RBM24, GOT1L1, MEFV, FST, HRH1, MYOC, RALBP1, PTX3, CLEC12B, CIMAP1A, CXCR5, IQCF3, GPR33, FJX1, OASL, H3C14, FGF7, NFKB1, HRK, BUB1, BARX1, OR2T4, KDM6B, SIK1, TCF15, MARCKS, KRTAP4-7, ANKRD61, CLEC5A, PRIM2, IL18, GPIHBP1, OR7D4, SETSIP, TMPRSS9, DDX18, CCR5, CCL24, SLC51B, H3C15, CASP1, ACVRL1, MSRB1, PRAMEF4, FGF14, CDA, LUC7L3, UBE2L6, GDPD4, CCL4, CYTL1, MIOX, TNNT3, CADM3, HMGB3, OR51L1, KCTD4, TNFAIP6, BLID, CTXN2, AURKA, BARD1, NAA11, BIRC5, SULT4A1, IQCJ, CACNG8, HELZ2, ZNF695, KIAA2012, DEFA1, CBX3, ZG16, PATE4, POLE3, ZNFX1, NCBP2, C1QA, SOST, WFDC12, MELK, UCK2, LIPA, OR9I1, PNLIPRP3, RHOG, SFT2D3, BYSL, KRTAP4-3, NKX1-2, SECTM1, POLQ, GCA, PSG11, HLA-G, PRR23C, AADAC, OR2K2, BCL3, SLC31A2, UBA7, ZW10, HSPB2, ITGAM, NFKBIE, HNRNPA3, BHLHA9, UGT2B4, CDC6, CENPA, NOS2, IRAK2, LRRC32, ZC3H12A, P2RY14, OPN5, ELOVL3, PROKR1, LYLDT1, KRT17, TNFRSF4, UGT1A3, IFI35, SAG, OR2T29, CCER2, SPRR2D, ACTL7A, F12, FAM181A, SPDYE1, TP53TG3, SMARCC1, UPK2, CALCRL, TRAT1, CTSL, NPIPB8, SPRR2A, PSMB8, CALB2, IFI44L, RASGRP1, CLEC19A, OR5AN1, MAP1LC3C, ACTL8, MMP10, AVPR1B, EXOSC7, WNT6, UTS2B, HSD17B2, LY6H, NHLH1, FREY1, CD3D, PRAMEF2, DLX1, PPAN, C1QC, LEPR, ECT2, FAP, CX3CL1, GBP2, GOLGA8S, TYMS, NUP205, TMEM95, KRT79, SERPINE1, OR2L5, P2RX7, SLC24A5, XBP1, CCRL2, CRYBB2, OR6N1, IL17A, CLMP, IL13, NFKB2, GNAI2, SLC38A1, OR2L13, TAP2, OR4M1, TIAM1, STMN1, OR52I2, CERS1, NTSR1, FAM209B, CHIA, CCR2, LRRC10B, SLC6A5, OR5T2, FAT1, NFE2L2, DOCK10, EFCAB8, PGLYRP4, SLC17A3, HBEGF, OR2M5, PVRIG, CST4, NPTX2, CCNA2, TRIB1, CA1, GZMA, NKX2-3, OR2T6, TAPBP, CSF3, GRIA2, PTTG1, LCE1A

Column: 41591_2026_4673_MOESM2_ESM.xlsx-Supplementary_Table_6-Unnamed_1
Genes (323): MAF, CD5, CDK4, IL15RA, CD160, VAMP5, CST7, CAPG, IRF1, CCR6, NLRC5, YPEL2, CCL21, ISYNA1, CD8B, COMMD8, ITGB7, CCL20, CD84, HAVCR2, LAYN, TCF7, ITGAE, STAT3, CAMK1, PSME3, CSF1, RHOC, CD69, ISG20, CCR3, IDO1, GALM, HLA-DPB1, GZMK, CCDC50, RUNX3, IL17F, TNFSF10, CD9, MAST4, TOP1, IL1R2, LAG3, ABI3, IGFL2, IL2RB, IL22, CD63, IL4R, RGS1, ADGRE5, IGF2R, IRF3, IL6, ICOSLG, GZMA, PLEKHO1, CD86, CD4, PPT1, IL1R1, CTSB, TBK1, SYTL3, HLA-DMB, TSEN54, LRRC32, MCM5, KIR2DL4, STING1, TBX21, TNF, GNPTAB, TNFRSF18, ASB2, PHLDA2, ETV1, GFI1, ARHGAP9, HDLBP, ITGAX, PSME1, GEM, STAT1, FOS, ADI1, ITGA1, VSIR, PVRIG, ERN1, IL2RA, NT5E, AHI1, DPP4, KLRD1, CTLA4, PLEKHF1, IL13, SMIM43, IGFLR1, CD2, SASH3, CD70, CD3D, GALNT2, TNFRSF1A, BACC1, IL2, TRAF6, PSMB10, IL21, CNGB1, HSP90AB1, EGR2, ENTPD1, CD302, FBLN7, ACP5, MKI67, GPR68, IFNB1, BCL3, SP140, CXCR6, PRF1, CCL3, LIMS1, CCR4, LBH, STAM, HLA-DOB, CXCL13, ID2, HTRA1, FOXP3, CD3G, ITGAL, SLA2, TESPA1, MIS18BP1, VCAM1, GZMM, HIVEP1, PRDM1, AHR, IFNA1, TNFSF4, CCR8, TOX2, HLA-C, ATP10D, PCED1B, DUSP4, SLC1A4, CCND2, GPR25, CCR1, PDCD1LG2, CD320, SGPP2, PHPT1, PTPRCAP, SMC4, LAIR1, GATA3, EEF1A1, ELMO1, CCL2, GPATCH4, TNFSF11, HLA-DRB4, IL10, PTMS, CD44, HLA-E, STAT2, HLA-DRB3, TOX, CCR7, NECTIN2, HLA-DMA, HLA-DPA1, CSF2, IL4, NEK1, CD8A, TAGAP, TNFRSF25, PSMB9, GZMB, TSG101, CXCL9, NSMCE1, CXCL10, CD226, IFNAR2, IL17A, IL5, CCL4, CCL18, SH2D1A, CD274, ITGAV, SNX9, CD200, NKG7, CGAS, TNFRSF9, PLPP1, CXCL11, CIITA, NCF4, LGALS3BP, HLA-DRB1, DAPK2, TNFRSF4, MYO7A, KLRB1, MYO1G, MAL, MPST, PLSCR1, ICOS, CLIC3, PLEKHA1, CD3E, LGALS9, TNFSF9, STAT6, ZNF683, NMB, IL6R, ETV7, SH3BP1, CALR, RFX5, IGFBP4, HLA-DOA, CCL5, CCR5, ADGRG1, HIF1A, TGIF2, GNG4, MYO1E, SECISBP2L, HLA-DRA, SLAMF1, CCL8, CCR10, CXCR4, IL2RG, CD27, HMOX1, SLF1, CD2BP2, TRIM21, CORO1B, MS4A1, NR4A1, CD14, ACTA2, CD40, GNLY, GZMH, CD68, NELL2, PTGDR2, CD80, SLA, CALHM2, IRF4, SELL, PPM1M, IGSF6, MRPL16, TIGIT, TNFRSF14, HLA-A, HLA-B, B2M, NOTCH1, STAT5A, BCL6, CTSW, IFNAR1, CMKLR1, BATF, HLA-DQA1, CD38, CXCR3, BTLA, TNFRSF17, TSHZ2, IKZF2, NDFIP2, EOMES, CD28, IRF9, PVR, CASP1, MYL6B, CD276, IFNG, CD40LG, IFNGR1, GOLGA8B, ALOX5AP, CD74, TAPBP, HAVCR1, PDCD1, SDC1, SAE1, CARS1, HLA-DRB5, LRRN3, CXCR5, CCL19, RPL37A, CD200R1, LEF1
